Gene lists read by software from the paper's tables and supplementary files (Rummagene). Names were converted to human gene symbols, whatever the organism studied; row order is not kept.

Genes (5): SNRPD1 TMEM37 TMC6 CD151 BCAS2
Column: 41239_2022_Article_330.nxml--Acronym_1
Caption: See Table **7**  SDiCoS instrument: components of the students’ digital competence scale (SDiCoS) and measured itemsSFA1DAM1CCS1SMD1EV1PR1

Paper: PMC9107949
